Paper: PMC8222267 (part 1 of 3)
Gene lists read by software from the paper's tables and supplementary files (Rummagene). Names were converted to human gene symbols, whatever the organism studied; row order is not kept.

Column: 42003_2021_Article_2327.nxml--Gene_symbols; 42003_2021_2327_MOESM12_ESM.xlsx-Cortex_Cholesterol_genes_qPCR-Fold_change_calculated_using_RT-qPCR_of_genes_invloved_in_the_cholesterol_biosynthesis_pathway_from_kidney_cortex; 42003_2021_2327_MOESM12_ESM.xlsx-Medulla_Cholesterol_genes_qPCR-Fold_change_calculated_using_RT-qPCR_of_genes_invloved_in_the_cholesterol_biosynthesis_pathway_from_kidney_medulla
Caption: The RNAseq data suggested that **1**  Gene symbols, Ensembl ID’s and names of the 14 enriched genes encoding enzymes involved in the cholesterol biosynthetic process (GO:0006695)ACAT2CYP51A1DHCR7DHCR24FDFT1FDPSHMGCRHMGCS1LSSMVDMVKNSDHLPMVKSQLE
Genes (14): ACAT2 CYP51A1 DHCR24 DHCR7 FDFT1 FDPS HMGCR HMGCS1 LSS MVD MVK NSDHL PMVK SQLE

Column: 42003_2021_2327_MOESM10_ESM.xlsx-Cortex_RNAvsProt_Deh-Unnamed_2
Caption: changed peptide abundance. Interestingly, further comparisons between RNAseq and proteomic data revealed that only 15**7**  Supplementary Data 7
Genes (81): ACADM ACSF2 AMPD2 ATP6V1H BCL2L1 CADM1 CADM2 COMMD2 COPS5 COPS6 CSNK1D CSTF2 CYP51A1 DHCR7 EMC2 ENO2 ERBB2 F13A1 F13B FDPS FLNB FLOT2 FMN1 FUCA2 GHITM GLIPR2 GSTM3 GUF1 HMGCR HMGCS1 HSD11B1 HSPA1L IDI1 INPPL1 ITPR3 LDHD LIMCH1 LONP2 LRATD1 LRPPRC LSS MICAL1 MPP1 MRPL15 MYO1E NLN NRP2 NSDHL NT5DC1 P4HA1 PADI2 PDE2A PDK3 PGAP1 PHYH PLCG1 PLEKHA6 PNPLA8 PSMD11 PTPN12 REPS1 REXO2 RTN4IP1 SAR1A SCD SLC13A1 SLC7A7 SLC8A1 SQLE SRSF4 SUOX SUPT5H TMCO1 TMED4 TMEM205 TRAP1 TTC7B TUBB1 UBQLN4 VAPB VWA8

Column: 42003_2021_2327_MOESM10_ESM.xlsx-Cortex_RNAvsProt_Reh-Unnamed_2
Caption: changed peptide abundance. Interestingly, further comparisons between RNAseq and proteomic data revealed that only 15**7**  Supplementary Data 7
Genes (9): ACSF2 CALCOCO1 FUCA2 LRATD1 PTPN12 RETREG3 SHMT2 SLC34A2 TPP1

Column: 42003_2021_2327_MOESM10_ESM.xlsx-Medulla_RNAvsProt_Deh-Unnamed_2
Caption: changed peptide abundance. Interestingly, further comparisons between RNAseq and proteomic data revealed that only 15**7**  Supplementary Data 7
Genes (18): AACS APOD CA12 CYP51A1 DHCR7 FDPS HMGCS1 HSD11B2 IDI1 LSS ME3 NSDHL PCYT2 PNKD SAFB SCD SLC13A3 TBC1D1

Column: 42003_2021_2327_MOESM10_ESM.xlsx-Medulla_RNAvsProt_Reh-Unnamed_2
Caption: changed peptide abundance. Interestingly, further comparisons between RNAseq and proteomic data revealed that only 15**7**  Supplementary Data 7
Genes (45): ACAT2 ALB ASMTL BAG1 BCKDHB BCL9L CCDC97 CHI3L1 CHN1 CIC CLU CPSF6 DHRS7B DHX30 DISC1 ECE1 ECHS1 ELAC2 ETFA EXOSC6 FBLN2 FBLN5 FDX1 FGL1 GATD1 GRWD1 IPO4 IRF2BP1 ITM2B IVD LRATD1 MCCC2 MGST1 MRPL57 NCLN NCOR2 OXNAD1 PIGS RANBP3 SARAF SCRIB SUMF1 TCOF1 TRAPPC6B ZNF503

Column: 42003_2021_2327_MOESM5_ESM.xlsx-Cortex_only-Unnamed_1
Caption: in the cortex and the medulla were very different with respect to each other; 64**2**  Supplementary Data 2
Genes (524): ABCB1 ABCC6 ABCG2 ABI3BP ACADM ACADVL ACKR2 ACTR6 ADCY4 ADD3 ADIPOR2 AEN AIF1L AK2 AKAP12 ALAS1 ALOX12 ALX1 AMPD2 ANGPT2 ANLN ANPEP ANXA6 AOC1 AOX1 APOOL AQP3 ARHGAP1 ARHGEF17 ARHGEF19 ARHGEF39 ARL4C ASIC2 ATP6V1H B3GNT3 BACE2 BAP1 BAZ1B BCL2L1 BCL3 BCL6 BCO1 BCO2 BDKRB1 BNIP3L BRD8 BTBD16 BTD C1QTNF1 C9orf43 CA9 CABLES1 CACNA1D CADM1 CADM2 CAGE1 CALCOCO1 CAPN3 CAPN6 CAPS CCBE1 CCDC181 CCDC191 CCDC25 CCL21 CCL24 CDA CDK18 CELSR2 CENPQ CFAP96 CGGBP1 CHD1L CHST11 CIBAR2 CILP2 CIP2A CISD1 CLCN4 CLDN4 CLIP2 CNIH1 CNKSR3 COA8 COL28A1 COL6A5 COMMD2 COPS5 COPS6 COQ3 CORO1C CPA1 CPA6 CPN1 CSNK1D CSTF2 CTC1 CTCFL CTSB CTSL CYB561 CYB5R4 CYP1A1 CYP24A1 DAXX DDB2 DECR1 DENND2A DHTKD1 DIP2A DNPH1 DPH6 DPY19L2 DUSP6 E2F5 EARS2 EEF1AKMT2 EHD2 EIF4ENIF1 EMC2 ENO2 EPB41L3 EPHA1 EPX ERBB2 ERCC8 ERLIN2 ESM1 ESRRB ETNPPL ETV5 F13A1 F13B F5 FA2H FAABTP FABP5 FADS1 FAM110B FAM149A FAM151B FAM78B FAS FASTKD2 FBXO16 FCHSD1 FECH FGB FGF1 FGF18 FH FHOD1 FKBP15 FLNB FLOT2 FMN1 FMO5 FNDC1 FOXRED1 FRMD7 FUCA2 GADD45G GALC GALNT14 GALNT15 GBA1 GC GCM1 GEMIN4 GFOD1 GGCX GHITM GLB1 GLIPR2 GLIS2 GLRX2 GNB1 GNPDA2 GNPTAB GPHB5 GPIHBP1 GPR137B GRAMD2A GRB7 GRK4 GRM8 GSR GSTM3 GTPBP8 GUF1 GYG2 HACD2 HACL1 HCN3 HEXB HIBCH HNF1B HOXC8 HR HS3ST1 HSD17B11 HSPA1L HTR1D ICAM5 IFI30 IFNAR2 IGDCC3 IGFBP7 IL18 IL5 IL7 IMPDH2 ITGA8 ITGB2 ITK ITPR3 KBTBD3 KCNIP4 KCNMB4 KCTD6 KIAA1191 KLHDC3 KLHL3 KLK1 LEO1 LGALS3 LHFPL6 LIMCH1 LIMK2 LIPH LMNTD1 LMTK1 LONP2 LRPPRC LRRC34 LRRC3B LRRC8A LRRC8B LRRCC1 LRRIQ3 LYSET LZIC MAFF MAP4K2 MAP7D2 MAPKAPK3 MAT1A MBNL3 MCF2L MCM7 MDH2 ME2 MEST METTL25B MFN2 MFSD11 MICU1 MMAA MORC2 MORC4 MPP1 MRGPRF MRPL39 MRPS5 MTHFD2 MYC MYO1A MYO1E NARF NCAPG NDUFA1 NEBL NEU1 NEU3 NID1 NLN NLRP6 NNT NOL4 NPC2 NRP2 NT5DC1 NT5DC2 NT5E NUAK1 NYNRIN OGFOD3 OSCAR P4HA1 PACSIN2 PADI2 PALLD PANX1 PAPOLA PAPSS1 PAQR5 PC PCBP4 PCDH8 PCP4 PDCD11 PDE1B PDE2A PDK3 PDZRN4 PECAM1 PFKFB4 PGAP1 PGBD2 PGM5 PHYH PIGB PIGN PIGR PIK3CD PIP4K2B PIPOX PLA2G12A PLA2G7 PLAA PLCG2 PLD5 PLEKHA6 PLS1 PM20D2 PNPLA8 POLG POP5 POU2F3 PPARG PPEF2 PPIL6 PPP1R1B PPP2R5B PRELID3B PROSER2 PRPS1 PRR15L PSMD11 PSMD14 PTPN12 PTPRN PVALB PYROXD1 RAMP1 RARS2 RASSF4 RBM17 RBP1 RBP5 RBP7 RCC2 REPS1 RETREG2 RETREG3 REXO2 RFESD RGS16 RNF175 RNF183 RNF217 ROBO3 RPS6KA5 RRAGD RSPH6A RTN4 SAAL1 SAMM50 SAR1A SAT1 SAXO2 SCAI SCARA3 SCPEP1 SDC2 SDHAF3 SEMA6C SEPTIN2 SEZ6 SFRP4 SFXN2 SHMT2 SLC10A6 SLC12A4 SLC13A1 SLC14A1 SLC22A13 SLC22A23 SLC23A1 SLC25A21 SLC25A25 SLC25A45 SLC26A6 SLC28A2 SLC29A1 SLC29A4 SLC34A2 SLC39A4 SLC46A2 SLC46A3 SLC49A4 SLC6A6 SLC7A7 SLC8A1 SLC8B1 SLC9A4 SLC9B1 SLCO3A1 SMOC1 SMTNL2 SMYD5 SNCAIP SNX24 SNX31 SNX7 SOSTDC1 SPAG8 SPATA6 SPATS2L SPEG SPOCK2 SPPL2A SRFBP1 SRSF4 SSH3 ST7L STAR STARD3 STC1 STK32C SUGCT SUOX SUPT5H SYBU SYMPK SYPL2 SYT9 TAF1B TAT TATDN3 TBC1D10B TBC1D7 TC2N TCF7L1 TCN2 TCTN3 TDRKH TEAD2 TEAD3 TECR TEX9 TFDP2 TGIF1 THRA TIMM17A TIMM9 TK1 TMCO1 TMCO6 TMED4 TMEM109 TMEM117 TMEM163 TMEM200B TMEM203 TMEM205 TMEM214 TMEM25 TMEM52 TNC TNFAIP8 TNFRSF11B TNMD TPP1 TRAP1 TRIM65 TRUB2 TSLIG2 TSPAN1 TSPAN3 TSPAN6 TSSC4 TTC7B TTR TUBB1 TYK2 TYW3 UBE2G2 UBE2L3 UBQLN4 UBXN8 UGT3A2 UGT8 ULK1 UMOD UROS VAPB VCF1 VDR VEZT VGF VPS26C VPS35L VPS52 VTI1A VWA8 WASF1 WDFY1 WEE2 WFDC1 WFDC8 WNT7B XPNPEP1 XPNPEP2 ZBTB2 ZMYM3 ZNF189 ZNF263 ZNF311 ZNF384 ZNF521 ZNF554 ZNF691 ZPLD1

Column: 42003_2021_2327_MOESM5_ESM.xlsx-Medulla_only-Unnamed_1
Caption: in the cortex and the medulla were very different with respect to each other; 64**2**  Supplementary Data 2
Genes (416): AACS AARS2 ABCB9 ABHD8 ABRAXAS1 ACAD10 ACADS ACAT2 ACHE ACLY ACO1 ACO2 ACOT11 ACSS1 ACSS2 ADGRA3 AFAP1 AHDC1 ALB ALDOC ANKRD11 ANKRD37 ANO8 APBA3 APBB1 AQP2 ARSI ASMTL ATG4C ATIC ATN1 ATP1A1 ATP5F1B ATP5IF1 ATP5MC3 ATP6V1B1 BAG1 BANP BBS9 BCKDHB BCL9L BDH1 BGN BIRC2 BTBD2 BTG2 BTN1A1 C19orf47 C7 C8orf82 CA12 CACTIN CAMKMT CAPN15 CCDC122 CCDC97 CCDC9B CCN1 CCN4 CD300E CDC42SE1 CDKN1B CEP104 CEP131 CFAP141 CFAP46 CHI3L1 CHN1 CHPT1 CIC CIMIP2B CLCN2 CLN8 CLU CNTFR COL15A1 COX4I1 COX6B1 CP CPSF6 CRYBG2 CUL1 CXCR4 CYGB DAPK3 DBP DDR1 DEK DHDH DHRS11 DHRS7B DHX30 DHX37 DHX9 DISC1 DLEC1 DLG5 DNAH7 DNAJB13 DOT1L DPYSL2 DUOXA1 DUS3L DVL1 DVL3 ECE1 ECHS1 EEF1A2 EEIG1 EFNB1 EGFLAM EHMT1 ELAC2 ELN ELOVL6 EMB ENOX2 ENPP7 ENSA EPN3 ERG28 ERLN ETNK2 EXOSC6 FAAP100 FABP3 FADD FAM193A FAM234B FBLN2 FBLN5 FBXL19 FBXO2 FBXO25 FBXO44 FBXO8 FDFT1 FGGY FGL1 FMO4 FOXP4 FSD2 FURIN GABARAPL1 GABRA4 GABRG1 GALM GATD1 GCNT1 GET3 GIN1 GKAP1 GM2A GOLT1A GPN3 GPNMB GPR155 GRIK5 GRWD1 GSS GTF2H5 H1-0 H1-2 H2AC25 HABP2 HACD4 HAGH HAL HAPLN1 HDAC2 HDHD2 HGS HMGCL HNRNPH1 HNRNPM HSD11B2 HSD17B10 HSD17B14 HSD17B7 HSDL2 HTRA1 ICA1 IDH3A IFIT1 IKBIP IKBKB IL13RA1 IL1B INPP5E IPO4 IPO8 IRF2BP1 ISCA2 ITGB1BP1 KAZN KCNIP1 KCTD9 KHK KIFC3 KTN1 LAMC3 LDOC1 LETMD1 LHFPL7 LLGL1 LMBRD1 LMNB2 LOXL4 LRFN3 LYSMD4 MAB21L4 MAT2B MATN2 MBD3 MCCC2 ME3 MED10 MED16 MED20 MFSD6L MGST1 MIB2 MICOS13 MID1IP1 MIEF2 MIEN1 MIOX MMUT MROH6 MRPL57 MSRB2 MTNAP1 MVD MYBBP1A MYH14 MYLIP MYOZ1 N4BP1 NAAA NAF1 NAV3 NCAPH NCK2 NCLN NCOR2 NDN NDUFA2 NDUFA6 NDUFA9 NDUFC1 NGB NKX3-1 NME1 NMI NOTCH1 NPHP4 NPNT NPY1R NR2C1 NSUN2 NUDT15 NUDT19 NXPE2 NXT2 ODC1 OXA1L OXLD1 OXNAD1 PAFAH1B2 PAIP1 PARP4 PCSK1 PCYT2 PDCD10 PDXK PDZD4 PEG3 PEX7 PFAS PFKM PGLYRP2 PHAX PHGDH PIGS PITPNM1 PITPNM3 PLA1A PLA2G4A PLEKHM2 PMS1 PMVK PNKD POLR1A POLR2C POMK PPIC PPIL3 PPP1R26 PPP1R36 PPP4R3A PPWD1 PRELP PRKAR2A PRMT1 PRRC2A PTGIR PTN PTPN2 PTPRF PURG RAB11B RAB11FIP5 RAB37 RAD18 RAI1 RANBP3 RANBP3L RASGEF1B RBM3 RFTN2 RGS1 RHEB RNF13 RNF207 RRAGC RXRG RYK SAFB SAFB2 SAMD11 SARAF SCAND1 SCIMP SCNN1A SCRIB SDC4 SEC61A1 SENP6 SERHL2 SERPINE2 SETX SF3B1 SLC13A3 SLC16A14 SLC25A29 SLC25A33 SLC27A3 SLC30A2 SLC30A9 SLC39A3 SLC43A1 SLC47A2 SLC4A11 SLC68A1 SLC6A9 SNAPC4 SNX1 SPARC SPTBN2 SREBF2 SRMS SRSF12 STOX1 STXBP5 STYXL1 SUMF1 SYNC TAF5 TBC1D1 TBC1D31 TBK1 TCF3 TCOF1 TDRD7 TEC TECPR1 THAP3 THY1 TMBIM6 TMEM131 TMEM132A TMEM244 TMEM259 TOP3A TP53 TPI1 TRAF2 TRAPPC6B TUBB2B TUBB4B TUBB6 TUBGCP6 UBLCP1 UQCRC1 URGCP USP2 VPS9D1 WAC WIZ WSB1 YBX3 YIF1A YLPM1 YPEL5 ZBTB17 ZBTB47 ZDHHC14 ZFAND4 ZFAND6 ZMAT1 ZNF219 ZNF226 ZNF335 ZNF503 ZNF624 ZNF790

Column: 42003_2021_2327_MOESM5_ESM.xlsx-CorMed_overlap-Unnamed_1
Caption: in the cortex and the medulla were very different with respect to each other; 64**2**  Supplementary Data 2
Genes (112): ABHD1 ACSBG1 ACSF2 AGRN AK1 ANGPTL4 APOD APTX ARHGEF40 ARMC12 ATP5F1A ATP5F1C CACNB3 CCDC183 CCDC28A CDC25B CDK2AP1 CDK9 CIART CMBL COX11 CPA5 CPNE1 CPNE9 CPT2 CTSA CYP51A1 DGCR8 DHCR24 DHCR7 DHRS12 DNAI3 DNASE1 ETFA FAM89B FBXO10 FDPS FDX1 FLYWCH2 GPR19 HARBI1 HBB HMGCR HMGCS1 HS6ST1 HSD11B1 HSD17B12 IDH2 IDH3G IDI1 IL33 IMMT INPPL1 INSIG1 ITGBL1 ITM2B IVD KCNJ8 KGD4 LDHD LDLR LRATD1 LSS MDH1 MFSD1 MICAL1 MRPL15 MSMO1 MTHFD1 MVK MXI1 MYRFL NAGA NECAB2 NOTCH3 NOX4 NQO1 NSDHL OGDH OSGIN1 PLBD1 PLCG1 PLGRKT PPARD PPIF RERGL RETSAT RNF103 RTN4IP1 SBNO2 SC5D SCD SCUBE2 SGK2 SLC17A3 SLC22A1 SLC30A1 SLC45A3 SLC52A3 SLC9A2 SNX32 SOD1 SQLE STARD4 SUCLG1 THRSP TMEM61 TSPAN33 TTC38 TUBA4A UIMC1 UQCRC2

Column: 42003_2021_2327_MOESM5_ESM.xlsx-Cortex_DehVsCon-Unnamed_1
Caption: in the cortex and the medulla were very different with respect to each other; 64**2**  Supplementary Data 2
Genes (569): ABCB1 ABCC6 ABCG2 ABHD1 ABI3BP ACADM ACADVL ACKR2 ACSBG1 ACSF2 ACTR6 ADCY4 ADD3 ADIPOR2 AEN AGRN AK1 AKAP12 ALOX12 ALX1 AMPD2 ANGPT2 ANGPTL4 ANLN ANPEP ANXA6 AOC1 AOX1 APOD APOOL APTX AQP3 ARHGEF17 ARHGEF19 ARHGEF39 ARHGEF40 ARL4C ARMC12 ASIC2 ATP5F1A ATP5F1C ATP6V1H B3GNT3 BACE2 BAP1 BAZ1B BCL2L1 BCL6 BCO1 BCO2 BDKRB1 BNIP3L BTBD16 BTD C1QTNF1 CA9 CABLES1 CACNA1D CACNB3 CADM1 CADM2 CAGE1 CAPN3 CAPN6 CCBE1 CCDC181 CCDC183 CCDC191 CCDC25 CCDC28A CCL21 CCL24 CDC25B CDK18 CDK2AP1 CDK9 CELSR2 CENPQ CFAP96 CGGBP1 CHD1L CHST11 CIART CIBAR2 CILP2 CIP2A CISD1 CLCN4 CLIP2 CMBL CNIH1 CNKSR3 COA8 COL28A1 COL6A5 COMMD2 COPS5 COPS6 COQ3 CORO1C COX11 CPA1 CPA5 CPA6 CPNE1 CPNE9 CPT2 CSNK1D CSTF2 CTC1 CTCFL CTSA CTSB CYB561 CYB5R4 CYP1A1 CYP24A1 CYP51A1 DAXX DDB2 DECR1 DENND2A DGCR8 DHCR24 DHCR7 DHRS12 DHTKD1 DIP2A DNAI3 DNPH1 DPH6 DPY19L2 DUSP6 E2F5 EARS2 EEF1AKMT2 EHD2 EIF4ENIF1 EMC2 ENO2 EPB41L3 EPHA1 EPX ERBB2 ERCC8 ERLIN2 ESM1 ESRRB ETFA ETV5 F13A1 F13B F5 FA2H FAABTP FABP5 FADS1 FAM110B FAM151B FAM89B FAS FASTKD2 FBXO10 FBXO16 FCHSD1 FDPS FDX1 FECH FGB FGF1 FGF18 FH FHOD1 FKBP15 FLNB FLOT2 FLYWCH2 FMN1 FMO5 FNDC1 FOXRED1 FRMD7 FUCA2 GALC GALNT14 GALNT15 GC GCM1 GEMIN4 GHITM GLIPR2 GLIS2 GLRX2 GNB1 GNPDA2 GNPTAB GPHB5 GPIHBP1 GPR137B GRAMD2A GRB7 GRK4 GRM8 GSR GSTM3 GTPBP8 GUF1 GYG2 HACD2 HACL1 HARBI1 HCN3 HIBCH HMGCR HMGCS1 HNF1B HOXC8 HR HS3ST1 HSD11B1 HSD17B12 HSPA1L HTR1D IDH2 IDH3G IDI1 IFI30 IFNAR2 IGDCC3 IL18 IL5 IMMT IMPDH2 INPPL1 INSIG1 ITGA8 ITGB2 ITGBL1 ITK ITM2B ITPR3 IVD KBTBD3 KCNIP4 KCNJ8 KGD4 KLHL3 KLK1 LDHD LDLR LEO1 LGALS3 LHFPL6 LIMCH1 LIMK2 LIPH LMNTD1 LONP2 LRATD1 LRPPRC LRRC34 LRRC3B LRRC8A LRRC8B LRRCC1 LRRIQ3 LSS LYSET LZIC MAFF MAP4K2 MAP7D2 MAPKAPK3 MAT1A MBNL3 MCF2L MCM7 MDH1 MDH2 ME2 MEST METTL25B MFN2 MFSD1 MFSD11 MICAL1 MICU1 MMAA MORC2 MORC4 MPP1 MRGPRF MRPL15 MRPL39 MRPS5 MSMO1 MTHFD1 MTHFD2 MVK MYC MYO1A MYO1E MYRFL NAGA NARF NCAPG NDUFA1 NEBL NECAB2 NEU1 NEU3 NID1 NLN NLRP6 NNT NOL4 NOTCH3 NOX4 NPC2 NQO1 NRP2 NSDHL NT5DC1 NT5DC2 NT5E NUAK1 NYNRIN OGDH OGFOD3 OSCAR OSGIN1 P4HA1 PACSIN2 PADI2 PALLD PAPOLA PAPSS1 PAQR5 PC PCBP4 PCDH8 PCP4 PDCD11 PDE1B PDE2A PDK3 PDZRN4 PECAM1 PFKFB4 PGAP1 PGBD2 PGM5 PHYH PIGB PIGN PIGR PIK3CD PIP4K2B PIPOX PLA2G12A PLA2G7 PLAA PLBD1 PLCG1 PLCG2 PLD5 PLEKHA6 PLGRKT PLS1 PM20D2 PNPLA8 POLG POP5 POU2F3 PPARD PPARG PPEF2 PPIF PPIL6 PPP1R1B PPP2R5B PRELID3B PROSER2 PRPS1 PSMD11 PSMD14 PTPN12 PTPRN PVALB PYROXD1 RAMP1 RARS2 RASSF4 RBM17 RBP1 RBP5 RBP7 RCC2 REPS1 RETSAT REXO2 RFESD RGS16 RNF175 RNF183 RNF217 ROBO3 RPS6KA5 RRAGD RTN4 RTN4IP1 SAAL1 SAMM50 SAR1A SAXO2 SC5D SCAI SCARA3 SCD SCUBE2 SDC2 SDHAF3 SEMA6C SEPTIN2 SFRP4 SFXN2 SGK2 SLC10A6 SLC12A4 SLC13A1 SLC14A1 SLC17A3 SLC22A1 SLC22A13 SLC22A23 SLC23A1 SLC25A21 SLC26A6 SLC28A2 SLC29A1 SLC29A4 SLC30A1 SLC34A2 SLC39A4 SLC45A3 SLC46A2 SLC46A3 SLC49A4 SLC52A3 SLC6A6 SLC7A7 SLC8A1 SLC8B1 SLC9A2 SLC9A4 SLC9B1 SLCO3A1 SMOC1 SMTNL2 SMYD5 SNCAIP SNX24 SNX31 SNX32 SNX7 SOD1 SOSTDC1 SPAG8 SPATA6 SPATS2L SPEG SPOCK2 SPPL2A SQLE SRFBP1 SRSF4 SSH3 ST7L STAR STARD3 STARD4 STC1 SUCLG1 SUGCT SUOX SUPT5H SYBU SYMPK SYT9 TAF1B TAT TATDN3 TBC1D10B TBC1D7 TC2N TCF7L1 TCN2 TCTN3 TDRKH TEAD2 TEAD3 TEX9 TFDP2 TGIF1 THRA THRSP TIMM17A TIMM9 TK1 TMCO1 TMCO6 TMED4 TMEM109 TMEM117 TMEM163 TMEM200B TMEM203 TMEM205 TMEM25 TMEM52 TMEM61 TNC TNFRSF11B TNMD TRAP1 TRIM65 TRUB2 TSLIG2 TSPAN1 TSPAN3 TSPAN33 TTC38 TTC7B TTR TUBA4A TUBB1 UBE2L3 UBQLN4 UBXN8 UGT3A2 UGT8 UIMC1 ULK1 UMOD UQCRC2 UROS VAPB VCF1 VEZT VPS26C VTI1A VWA8 WASF1 WDFY1 WEE2 WFDC8 WNT7B XPNPEP1 XPNPEP2 ZBTB2 ZMYM3 ZNF189 ZNF263 ZNF311 ZNF384 ZNF521 ZNF554 ZNF691 ZPLD1

Column: 42003_2021_2327_MOESM5_ESM.xlsx-Cortex_DehReh_overlap-Unnamed_1
Caption: in the cortex and the medulla were very different with respect to each other; 64**2**  Supplementary Data 2
Genes (40): ABHD1 ACSF2 ARL4C BCL6 CDK18 CIART CILP2 CPA1 CPA5 CTCFL CTSA CTSB CYP24A1 FAM110B FGB FKBP15 FUCA2 HARBI1 IDH3G LRATD1 LYSET MEST MFSD1 MMAA MYC NAGA NEBL PCDH8 PGBD2 PLA2G7 PLCG2 PROSER2 PTPN12 RAMP1 SLC34A2 SLC7A7 SPEG TBC1D7 TK1 WNT7B

Column: 42003_2021_2327_MOESM5_ESM.xlsx-Cortex_RehVsCon-Unnamed_1
Caption: in the cortex and the medulla were very different with respect to each other; 64**2**  Supplementary Data 2
Genes (107): ABHD1 ACSF2 AIF1L AK2 ALAS1 ARHGAP1 ARL4C BCL3 BCL6 BRD8 C9orf43 CALCOCO1 CAPS CDA CDK18 CIART CILP2 CLDN4 CPA1 CPA5 CPN1 CTCFL CTSA CTSB CTSL CYP24A1 DNASE1 ETNPPL FAM110B FAM149A FAM78B FGB FKBP15 FUCA2 GADD45G GBA1 GFOD1 GGCX GLB1 GPR19 HARBI1 HBB HEXB HS6ST1 HSD17B11 ICAM5 IDH3G IGFBP7 IL33 IL7 KCNMB4 KCTD6 KIAA1191 KLHDC3 LMTK1 LRATD1 LYSET MEST MFSD1 MMAA MXI1 MYC NAGA NEBL PANX1 PCDH8 PGBD2 PLA2G7 PLCG2 PROSER2 PRR15L PTPN12 RAMP1 RERGL RETREG2 RETREG3 RNF103 RSPH6A SAT1 SBNO2 SCPEP1 SEZ6 SHMT2 SLC25A25 SLC25A45 SLC34A2 SLC7A7 SPEG STK32C SYPL2 TBC1D7 TECR TK1 TMEM214 TNFAIP8 TPP1 TSPAN6 TSSC4 TYK2 TYW3 UBE2G2 VDR VGF VPS35L VPS52 WFDC1 WNT7B

Column: 42003_2021_2327_MOESM5_ESM.xlsx-Cortex_RehVsDeh-Unnamed_1
Caption: in the cortex and the medulla were very different with respect to each other; 64**2**  Supplementary Data 2
Genes (355): A2M AAAS ACAT1 ACHE ACO2 ACOT9 ACSM3 ACTA2 ADAM2 ADAP1 ADAP2 AGL AK4 AKAP8L ALG3 AMBP ANKLE1 ANKRD13A ANKRD29 ANKRD55 ANKZF1 ANP32E ANXA13 ANXA9 AP1G2 APOE AQP2 ARAP1 ARSL ASXL1 ATAD5 ATG2A ATP1B3 ATP5F1D ATP5IF1 BCAP31 BET1 BHMT C17orf67 C2CD2L C8orf82 CADM3 CALHM2 CANT1 CASC3 CASP2 CAVIN1 CCDC102A CCDC78 CCDC83 CCL8 CCM2L CDK3 CITED1 CITED2 CLASRP CLDN10 CLDN5 CLEC19A CLIP3 CLN3 CNPY4 CNTNAP2 CNTROB COA5 COASY COG1 COL16A1 COPRS COQ10A COQ8A COX20 CPT1B CPXM1 CRAT CREB3L4 CTBS CTDSPL CYCS CYFIP2 CYP1B1 CYTH2 DBN1 DCAF6 DDX23 DDX24 DDX39A DEPTOR DEUP1 DHODH DHX16 DIO1 DLD DLG3 DMKN DNAAF4 DNAH11 DNTTIP1 DSTYK DUOXA1 DXO EEF1AKMT1 EEIG1 EFHD1 EHMT2 EIF2B4 ELK3 ELL ELP3 ENG ENPP7 EPHX3 ESRP2 ESYT1 EVC2 EXOSC10 FAAH FABP3 FAM110D FAM171A1 FAM50A FANCI FAR2 FGF10 FGF11 FGR FHIP1B FHL1 FKBP9 FLI1 FLOT1 FMO1 FOSB FOXK1 FOXO4 FST FUCA1 FUOM GADD45A GALNT3 GANAB GATD1 GATM GBGT1 GCA GCLM GCN1 GKAP1 GLMN GLS GOLGB1 GPATCH1 GPR132 GPR35 GSAP GTF2B HAP1 HECTD3 HEMK1 HFE HIC1 HINT3 HOMEZ HOXA1 HOXC10 HPRT1 HRH3 HSPA9 IDH3A IFT172 IK IL20RA ING4 INSL5 INTS6L IP6K1 IPO13 IRX5 ISCA2 ITGA10 ITGB4 JADE2 JAM2 JUP KANSL3 KAT8 KCNQ4 KCTD5 KIAA0753 KIF5C KLC4 KNTC1 LCLAT1 LEF1 LIX1L LMBR1L LPXN LRTM1 LZTS3 MAD2L1 MAFG MAMDC2 MAPT MARCHF8 MAT2B MED21 MEGF11 METTL17 MFSD2A MGAT4A MID1IP1 MIEF2 MINK1 MIOX MKS1 MMUT MOB3C MRPL57 MSH6 MTMR11 MTMR14 MYH14 MYL4 MYLIP NAGS NCOA5 NCSTN NECAB3 NFX1 NICOL1 NOTCH4 NPFF NPRL2 NR2C2AP NRBP1 NRIP3 NRTN NTAN1 NUP85 NUP88 NUPR1 NWD1 NXF1 OAF ODAD1 ODC1 OLFML1 P4HB PABPC4 PACS1 PCGF2 PCOLCE PCYT2 PDHB PDXK PHF1 PIAS3 PIGX PIM1 PITRM1 PLA2G2F PLSCR3 PNPLA3 POMT1 PON3 PPM1G PPP4R3A PRELP PRKAR2A PRKRA PRR3 PXN QRFPR RAB2A RAB40C RAI2 RBM5 RER1 RHBDD3 RHBG RND1 RTN4R S100A3 SEC61A2 SERPINA6 SF3A1 SF3B2 SGK1 SH3GL1 SH3RF2 SIAH2 SLC13A3 SLC1A1 SLC20A1 SLC25A4 SLC35D4 SLC35E2B SLC39A3 SLC47A2 SLC6A1 SLC6A12 SLU7 SNAI1 SNX17 SNX6 SPHK2 SREBF1 SRRT SRXN1 SSRP1 STAT6 STUB1 STX10 SUFU SVBP SWT1 TERF2 TGFBI TGFBR2 THAP5 THBS2 THUMPD2 TKT TMCC2 TMEM115 TMEM120A TMEM176B TMEM213 TMLHE TMPRSS4 TRIM45 TSC22D1 TSEN34 TTC21A TUBAL3 TUBB2B UGDH UNKL USP2 USP21 VMP1 VPS41 VPS9D1 WDR93 WIPI1 WRAP53 XRCC1 YPEL3 ZCRB1 ZCWPW1 ZFYVE19 ZFYVE21 ZMYM2 ZNF410 ZP3

Column: 42003_2021_2327_MOESM5_ESM.xlsx-Medulla_DehVsCon-Unnamed_1
Caption: in the cortex and the medulla were very different with respect to each other; 64**2**  Supplementary Data 2
Genes (328): AACS ABCB9 ABHD1 ABRAXAS1 ACAD10 ACADS ACAT2 ACLY ACO1 ACO2 ACOT11 ACSBG1 ACSF2 ACSS1 ACSS2 AK1 ALDOC ANGPTL4 APOD APTX AQP2 ARMC12 ARSI ATG4C ATIC ATP1A1 ATP5F1A ATP5F1B ATP5F1C ATP5IF1 ATP5MC3 ATP6V1B1 BAG1 BBS9 BCKDHB BDH1 BGN BIRC2 BTN1A1 C7 CA12 CACNB3 CAMKMT CCDC9B CCN1 CD300E CDC25B CDC42SE1 CDK2AP1 CDK9 CEP104 CFAP141 CHI3L1 CIART CIMIP2B CLCN2 CMBL CNTFR COL15A1 COX4I1 COX6B1 CP CPNE1 CPNE9 CPSF6 CPT2 CRYBG2 CTSA CUL1 CYGB CYP51A1 DBP DEK DHCR24 DHCR7 DHDH DHRS11 DHRS12 DHX9 DNAI3 DNAJB13 DPYSL2 DUOXA1 DVL3 EEF1A2 EEIG1 EFNB1 EGFLAM ELN ELOVL6 EMB ENPP7 ENSA ERG28 ETNK2 FABP3 FAM234B FAM89B FBXO10 FBXO2 FBXO44 FDFT1 FDPS FLYWCH2 FMO4 GABRA4 GABRG1 GCNT1 GET3 GKAP1 GM2A GOLT1A GPR155 GSS H1-0 H1-2 H2AC25 HACD4 HAGH HAL HAPLN1 HARBI1 HBB HDAC2 HDHD2 HMGCL HMGCR HMGCS1 HNRNPH1 HSD11B1 HSD11B2 HSD17B10 HSD17B12 HSD17B14 HSD17B7 HSDL2 IDH2 IDH3G IDI1 IFIT1 IKBIP IL13RA1 IL1B IL33 IMMT INPPL1 INSIG1 IPO8 ISCA2 ITGB1BP1 ITGBL1 IVD KCNIP1 KCNJ8 KGD4 KHK KTN1 LDHD LDLR LDOC1 LETMD1 LHFPL7 LOXL4 LSS LYSMD4 MAB21L4 MAT2B MDH1 ME3 MED20 MGST1 MICAL1 MICOS13 MID1IP1 MIEN1 MIOX MMUT MRPL15 MSMO1 MTHFD1 MTNAP1 MVD MVK MYH14 MYLIP MYOZ1 MYRFL N4BP1 NAF1 NAGA NAV3 NCAPH NDUFA2 NDUFA6 NDUFA9 NDUFC1 NECAB2 NGB NKX3-1 NME1 NMI NPNT NPY1R NQO1 NR2C1 NSDHL NSUN2 NXPE2 ODC1 OGDH OSGIN1 OXA1L OXNAD1 PAFAH1B2 PAIP1 PARP4 PCSK1 PCYT2 PDXK PDZD4 PEG3 PFKM PGLYRP2 PHAX PITPNM1 PLA1A PLA2G4A PLBD1 PLCG1 PLGRKT PMS1 PMVK PNKD POLR2C PPARD PPIC PPIF PPIL3 PPP4R3A PPWD1 PRKAR2A PTGIR PTN PTPN2 PURG RAB11FIP5 RAB37 RAD18 RANBP3L RBM3 RETSAT RFTN2 RTN4IP1 RXRG RYK SAFB SAFB2 SC5D SCD SCIMP SCNN1A SCUBE2 SDC4 SENP6 SERHL2 SERPINE2 SETX SF3B1 SGK2 SLC13A3 SLC16A14 SLC17A3 SLC22A1 SLC25A29 SLC25A33 SLC27A3 SLC30A1 SLC30A2 SLC43A1 SLC45A3 SLC47A2 SLC4A11 SLC52A3 SLC68A1 SLC6A9 SLC9A2 SNX1 SNX32 SOD1 SPARC SQLE SREBF2 SRMS STARD4 STOX1 STXBP5 STYXL1 SUCLG1 SYNC TAF5 TBC1D1 TBC1D31 TBK1 TDRD7 TEC THRSP THY1 TMEM131 TMEM244 TMEM61 TP53 TPI1 TSPAN33 TTC38 TUBA4A UBLCP1 UIMC1 UQCRC1 UQCRC2 USP2 WAC WSB1 YIF1A YLPM1 ZDHHC14 ZFAND4 ZNF226 ZNF624

Column: 42003_2021_2327_MOESM5_ESM.xlsx-Medulla_DehReh_overlap-Unnamed_1
Caption: in the cortex and the medulla were very different with respect to each other; 64**2**  Supplementary Data 2
Genes (34): ACAT2 ACSBG1 ANGPTL4 APTX BAG1 BCKDHB BGN CDC42SE1 CHI3L1 CIART CPSF6 CTSA DHCR24 DPYSL2 EGFLAM IDH3G IL1B IVD LETMD1 MGST1 MIEN1 MYOZ1 OGDH OXNAD1 PITPNM1 PPIC SAFB SAFB2 SDC4 SLC25A33 SLC30A1 SLC45A3 SLC52A3 USP2

Column: 42003_2021_2327_MOESM5_ESM.xlsx-Medulla_RehVsCon-Unnamed_1
Caption: in the cortex and the medulla were very different with respect to each other; 64**2**  Supplementary Data 2
Genes (234): AARS2 ABHD8 ACAT2 ACHE ACSBG1 ADGRA3 AFAP1 AGRN AHDC1 ALB ANGPTL4 ANKRD11 ANKRD37 ANO8 APBA3 APBB1 APTX ARHGEF40 ASMTL ATN1 BAG1 BANP BCKDHB BCL9L BGN BTBD2 BTG2 C19orf47 C8orf82 CACTIN CAPN15 CCDC122 CCDC183 CCDC28A CCDC97 CCN4 CDC42SE1 CDKN1B CEP131 CFAP46 CHI3L1 CHN1 CHPT1 CIART CIC CLN8 CLU COX11 CPA5 CPSF6 CTSA CXCR4 DAPK3 DDR1 DGCR8 DHCR24 DHRS7B DHX30 DHX37 DISC1 DLEC1 DLG5 DNAH7 DNASE1 DOT1L DPYSL2 DUS3L DVL1 ECE1 ECHS1 EGFLAM EHMT1 ELAC2 ENOX2 EPN3 ERLN ETFA EXOSC6 FAAP100 FADD FAM193A FBLN2 FBLN5 FBXL19 FBXO25 FBXO8 FDX1 FGGY FGL1 FOXP4 FSD2 FURIN GABARAPL1 GALM GATD1 GIN1 GPN3 GPNMB GPR19 GRIK5 GRWD1 GTF2H5 HABP2 HGS HNRNPM HS6ST1 HTRA1 ICA1 IDH3A IDH3G IKBKB IL1B INPP5E IPO4 IRF2BP1 ITM2B IVD KAZN KCTD9 KIFC3 LAMC3 LETMD1 LLGL1 LMBRD1 LMNB2 LRATD1 LRFN3 MATN2 MBD3 MCCC2 MED10 MED16 MFSD1 MFSD6L MGST1 MIB2 MIEF2 MIEN1 MROH6 MRPL57 MSRB2 MXI1 MYBBP1A MYOZ1 NAAA NCK2 NCLN NCOR2 NDN NOTCH1 NOTCH3 NOX4 NPHP4 NUDT15 NUDT19 NXT2 OGDH OXLD1 OXNAD1 PDCD10 PEX7 PFAS PHGDH PIGS PITPNM1 PITPNM3 PLEKHM2 POLR1A POMK PPIC PPP1R26 PPP1R36 PRELP PRMT1 PRRC2A PTPRF RAB11B RAI1 RANBP3 RASGEF1B RERGL RGS1 RHEB RNF103 RNF13 RNF207 RRAGC SAFB SAFB2 SAMD11 SARAF SBNO2 SCAND1 SCRIB SDC4 SEC61A1 SLC25A33 SLC30A1 SLC30A9 SLC39A3 SLC45A3 SLC52A3 SNAPC4 SPTBN2 SRSF12 SUMF1 TCF3 TCOF1 TECPR1 THAP3 TMBIM6 TMEM132A TMEM259 TOP3A TRAF2 TRAPPC6B TUBB2B TUBB4B TUBB6 TUBGCP6 URGCP USP2 VPS9D1 WIZ YBX3 YPEL5 ZBTB17 ZBTB47 ZFAND6 ZMAT1 ZNF219 ZNF335 ZNF503 ZNF790

Column: 42003_2021_2327_MOESM5_ESM.xlsx-Medulla_RehVsDeh-Unnamed_1
Caption: in the cortex and the medulla were very different with respect to each other; 64**2**  Supplementary Data 2
Genes (476): ABCB8 ACADVL ACTB ACTR1B ACTR6 ADGRB2 ADGRF1 ADGRL4 ADIPOR2 ADIRF AFMID AGTR1 AIMP2 AIRE AK2 ALG8 ALKBH4 ANAPC10 ANKRA2 ANKRD49 ANXA7 APCDD1L ARFIP1 ARNT2 ARSK ATG13 ATG5 ATOSA ATP1B3 ATP5F1D ATPAF2 ATR AVPR2 AZU1 B3GNT9 BAG2 BCAM BNIP3L BOLA1 BRD7 BRD8 BTBD16 C11orf91 C17orf67 C1S C1orf185 C2orf42 CALCOCO2 CANT1 CAPS CARMIL3 CCDC149 CCDC85B CCND1 CCNDBP1 CCPG1 CD302 CEBPZ CENPB CEP120 CEP170B CIB2 CITED1 CKB CKS1B CLCN4 CLDN5 CLK1 COL1A1 COL4A1 COPG1 COPG2 COQ8A COX8A CRACR2B CREM CRIP2 CRIP3 CRISPLD2 CSNK1G2 CSRP1 CTNNAL1 CWC22 DBN1 DCAF12 DCAF6 DCLRE1A DCPH1 DDX50 DENND10 DEPTOR DHODH DIO1 DIPK2A DLL1 DOK7 DPM3 DPY19L2 DRC3 DUOX2 DYM E2F5 EHD4 EIF4A2 ELAPOR2 ELL ELP3 EMP2 EPS8L2 EPS8L3 ERLEC1 ERO1B ETFRF1 EVI5L EVPL EXD3 EXOC1 EYA2 FAM124A FAM171A1 FAM3C FBLIM1 FBXL2 FHIP1B FHL1 FKBP9 FLI1 FLNA FMC1-LUC7L2 FMO5 FOXK1 FUT4 FYN GALNT15 GAS2L1 GAS6 GATA2 GDPD5 GEM GINM1 GLI4 GLYATL3 GNB1 GNB1L GPATCH1 GPBP1 GPC1 GPD1L GPR34 GPRC6A GSG1 GSKIP H1-10 H2AZ2 HADHA HAT1 HHIPL1 HMCN2 HMGB1 HNRNPK HOXD4 HPSE HSBP1 HSD17B11 ID1 IER2 IFIT2 IFIT3 IFNGR1 IGFALS IGSF9B IL17D IL20RA IL6R ILDR1 IMPA1 IRAK4 ITGB4 JAM2 KAT2B KBTBD2 KCNK4 KCNQ1 KCP KCTD10 KIAA0408 KIAA1614 KIAA1755 KIFAP3 KIFBP KLHDC4 KLRD1 KRT19 KRT72 LEPROTL1 LINGO1 LIX1L LMNTD1 LOXHD1 LPCAT2 LRFN4 LRPAP1 LRRCC1 LTBP4 LTF LY6H LYNX1 MAP6 MARCHF10 MARCHF8 MARF1 MBD2 MCM2 MED1 MEIS1 METAP2 MIGA2 MMP23B MPRIP MRI1 MROH1 MRPL45 MRPS12 MSH3 MTFR1L MTRF1L MYH9 MYO19 MYORG MZF1 MZT1 N4BP2L2 NANS NCAPG NCBP2AS2 NCS1 NDOR1 NDUFS7 NDUFS8 NDUFV1 NHLRC4 NICOL1 NIPA2 NLRX1 NME7 NOSTRIN NRIP3 NRTN NT5C3A NTAN1 NTS NUCB2 NUDT16L1 NUP88 OBSL1 OCIAD1 OGN OPLAH ORMDL1 OTC P4HA1 P4HTM PACS2 PADI2 PAIP2 PAK4 PAM PBK PDE3B PDE6C PDLIM3 PEX1 PGRMC2 PHF10 PICK1 PIGH PIGK PITPNB PITRM1 PLA2G4F PLPP5 PLXNA2 PLXNB1 PODXL2 POLB POLR2M POMP POPDC3 PPP1CB PPP1CC PPP1R16A PPP1R21 PPP2CA PPP2CB PPP2R2A PPP5C PROK2 PRR15 PRR35 PRSS8 PRXL2C PSMD5 PTGES2 PTPA PTPN12 PTPRR PYCR1 PYGB RAB3GAP1 RAC1 RAD17 RAPSN RASL10A RBM48 RCOR3 RESF1 RET RETREG3 RHOB RHOJ RIC8B RILP RINT1 RIOX1 RLF RNF114 RNF122 RNF130 RNF139 RPA2 RPF1 RSAD1 RTN4 S100A2 SACK1D SACK1G SAMM50 SCARB2 SCARF2 SCFD1 SCOC SEC24B SELL SEZ6 SHD SHROOM1 SIN3A SIPA1L2 SIPA1L3 SLC22A13 SLC22A31 SLC23A2 SLC25A1 SLC25A4 SLC25A48 SLC35A5 SLC38A6 SLC39A11 SLC46A3 SLC6A1 SLC71A2 SLC75A1 SLIT3 SLU7 SMARCA5 SNX14 SNX25 SNX8 SOWAHD SPATA2L SPCS2 SPINT1 SRD5A1 SREBF1 SRP9 SS18 ST6GALNAC3 STAT4 STAU1 STIL STK3 STMP1 STX12 STXBP3 SULT2B1 SUSD4 TARM1 TAX1BP1 TBCCD1 TCEA1 TCTA TDRD3 TELO2 TERF2 TFAP2C TGFBI TGM7 THBS3 THOC7 THUMPD2 TIAL1 TIMM17A TIMM50 TIMP1 TIRAP TKT TMEM117 TMEM125 TMEM130 TMEM141 TMEM243 TMEM38B TMEM50A TMEM50B TMEM59 TMEM60 TMEM87A TNFAIP8 TNNT2 TPGS1 TRAM1 TRIM16 TRIM38 TRMT1L TRPM4 TSPAN2 TSPAN3 TSPAN6 TUBA1A TUBB4A UAP1 UBA5 UBE2E1 UBE2Q1 UBXN2B UFD1 UNC45A UPK1A USP15 USP16 VAMP7 VARS1 VASN VGF VILL VPS41 VPS51 VPS54 VSIG4 WDR1 WDR4 WFIKKN2 WHAMM WNT5B WSCD1 WTAP XPNPEP3 XPO4 XYLT2 YIF1B YTHDC1 ZBTB2 ZBTB46 ZC3H7A ZDHHC1 ZFP36L1 ZFYVE21 ZMYM1 ZNF326 ZNF354B ZNF576 ZNF638 ZNF696 ZNF804A ZNHIT2 ZNRF2

Column: 42003_2021_2327_MOESM12_ESM.xlsx-Cortex_IonWater_transport_qPCR-Fold_change_calculated_using_RT-qPCR_of_genes_invloved_in_ion_and_water_transport_from_kidney_cortex; 42003_2021_2327_MOESM12_ESM.xlsx-Medulla_IonWater_transport_qPCR-Fold_change_calculated_using_RT-qPCR_of_genes_invloved_in_ion_and_water_transport_from_kidney_medulla
Caption: included for the statistical analyses and the source data is available in Supplementary Data **9**  Supplementary Data 9
Genes (6): AQP1 AQP2 AQP3 ATP1B3 KCNJ8 SLC9A7
